Gene lists read by software from the paper's tables and supplementary files (Rummagene). Names were converted to human gene symbols, whatever the organism studied; row order is not kept.

Genes (13): AGO2, CASP1, CCR2, CD247, CD27, CD4, CD69, CD86, CD8A, CSF2RB, CXCL10, GAPDH, IKZF1
Column: ccr-22-3396_supplementary_table_s1_suppts1.xlsx-Supplementary_Table_S1-Supplementary_Table_S1_PCR_primers_of_the_10_genes_in_the_subnetwork_for_cell_line_experiments
Caption: Supplementary Table S1. PCR primers of the 10 genes in the subnetwork for cell line experiments  Click here for additional data file

Genes (14): AGO2, CASP1, CCR2, CD247, CD27, CD69, CD86, CSF2RB, CXCL10, DNMT3A, IKZF1, IRF8, LY75, TNFSF10
Column: ccr-22-3396_supplementary_table_s15_suppts15.xlsx-Supplementary_Table_S15-Unnamed_1
Caption: Supplementary Table S15. Pearson Correlation Coefficient between target lncRNA and target mRNA of key miRNAs  Click here for additional data file

Genes (493): ABI2, ACE, ACSL5, ACVR2B, ADAM28, ADAP1, ADNP, AEBP2, AFF4, AGO2, AGO3, AHCTF1, AMER1, ANGEL2, ANKRD22, ANKRD6, ANO8, ANXA2, ANXA7, APOL3, ARAP2, ARB2A, ARHGAP18, ARHGDIB, ARHGEF17, ARID1B, ARID2, ARID4B, ARL10, ARMC1, ARPC2, ARPP19, ARRB1, ASXL1, ATG7, ATL2, ATN1, ATP6V0E1, AUTS2, BAHD1, BAX, BAZ2B, BEND3, BMP2K, BMPR1A, BPTF, BRD3, BRWD1, BSN, BTLA, BTN3A2, C17orf75, C1QB, C1QC, C1S, C2CD5, CABYR, CACNB3, CAMSAP1, CAMSAP2, CARD11, CARF, CASC3, CASKIN1, CASP1, CBFA2T2, CBX5, CBX8, CCDC120, CCDC138, CCDC142, CCM2, CCNT1, CCNT2, CCR2, CD14, CD247, CD27, CD28, CD4, CD52, CD6, CD69, CD84, CD86, CDC42BPA, CELF1, CEP68, CEP97, CHD2, CIC, CIITA, CLASP1, COL4A5, COX20, CPSF7, CRMP1, CRY1, CSF1, CSF2RB, CTDSPL2, CTSS, CUL5, CXCL10, CXCR4, CYB561, CYTH1, DAB2IP, DACT3, DDX17, DDX42, DENND2D, DGCR8, DHX40, DIDO1, DIP2C, DLG3, DMXL1, DNMT3A, DOCK8, DOK2, DPF2, DRAM2, DSTYK, DYRK1A, EBF4, EHD4, EIF4A2, EMB, EPC2, EPM2AIP1, ETHE1, EXOC7, FAM227B, FAM53C, FAM78A, FBXL7, FBXO28, FBXO9, FCGR3A, FMNL1, FOXK1, FOXP4, FPR3, FUT7, GALM, GBGT1, GCH1, GEMIN5, GGT7, GPATCH2, GPATCH8, GPLD1, GPRASP2, GPRASP3, GRAP2, GSDMA, GTF2I, GTF3C3, HACE1, HDAC5, HEATR3, HECTD2, HEY2, HHEX, HLCS, HNRNPU, ICA1L, ICAM2, IDH1, IFNAR1, IFT38, IKZF1, IKZF3, IL15, IL16, ILF3, INTS7, IPO9, IRF1, IRF8, ITGAX, ITM2B, JMY, KANSL1L, KCNAB2, KCTD15, KCTD7, KDM4B, KIAA0930, KIAA1958, KIF3A, KLHL11, KLHL25, KLHL42, KLHL6, KLRG1, KMT2A, KMT2C, LANCL1, LBR, LDB1, LDOC1, LIG3, LIPA, LMO2, LMTK2, LPAR5, LRIG2, LRP5, LRTOMT, LUC7L3, LY75, LYSMD1, MANBA, MAP2K7, MAP3K11, MAPK13, MAPKBP1, MAU2, MDM4, MEIS2, MGA, MGAT4A, MIPOL1, MLKL, MLLT10, MPDZ, MPP1, MSR1, MTA1, MTA3, MTMR4, MTR, MXI1, MYEF2, MYO7A, NAGA, NAV2, NCKAP1L, NECAB3, NEU3, NFAM1, NFIX, NFYC, NHLRC2, NR2C2, NRBF2, NUCKS1, NUP133, OCRL, ORC2, ORC4, OTUD3, OTUD7B, PAN2, PAPSS2, PARP2, PATZ1, PAXIP1, PCDH12, PCMTD1, PDPK1, PHC1, PHF12, PHF2, PHF21A, PHF3, PI4K2A, PIAS2, PIAS3, PIK3AP1, PIK3R5, PLA2G15, PLA2G6, PLAU, PLB1, PLCG2, PLEKHB2, PLEKHG3, PLEKHO2, PLK3, PNN, POGZ, POLI, POU2F1, PRDM5, PRR13, PRSS27, PSAP, PSIP1, PTAFR, PTBP2, PTPN18, PTPN22, PTPRJ, PUM1, PUM2, RAB3GAP2, RABGAP1, RABL2A, RAI1, RALGPS1, RAPGEFL1, RASGRP1, RASSF5, RAVER2, RBM47, RBMX, RCOR3, RCSD1, REV1, RHOG, RIC3, RIC8B, RIF1, RNF13, RNF144B, RNF38, RPRD1A, RPRD2, RPTOR, RTF1, RUNX1, SCAI, SCAMP2, SCMH1, SEC61A2, SELPLG, SEMA4A, SEMA6A, SENP6, SETBP1, SETD5, SETD6, SH2B3, SIN3A, SIN3B, SIRPA, SIRT5, SIT1, SKAP1, SLA, SLA2, SLAMF8, SLC1A5, SLC25A23, SLC25A27, SLC25A36, SLC31A2, SLC38A7, SLC9A1, SLC9A9, SLCO2B1, SMAD4, SMAD5, SMARCC1, SNX16, SNX8, SOX6, SPIN1, SPN, SPTBN4, SREK1, SS18L1, SSBP2, ST8SIA4, STAG2, STK35, STX11, SUDS3, SUPT6H, TADA1, TBC1D22A, TBL1X, TFDP2, TGFBR2, THEMIS2, THOC2, TIA1, TJAP1, TLE2, TLR4, TM2D2, TMEM161B, TMEM168, TMEM236, TMEM25, TMEM50A, TMEM68, TMEM86A, TMEM9B, TMPRSS13, TNFRSF1B, TNFSF10, TNFSF13B, TNPO2, TNRC18, TNRC6B, TNRC6C, TOM1L1, TPM3, TPP1, TPPP, TRAF5, TRIM14, TRIM23, TRIM33, TRIM6, TSC1, TSHZ1, TSPAN33, TSTD2, TTC14, TTC28, TTC7A, TUB, UBAP2L, UBE2L6, UBN2, UBR5, UBTD1, UBXN2B, UCP2, UGCG, UNKL, USP30, VEGFC, WAS, WDR6, WIPF1, YOD1, ZBTB10, ZBTB5, ZC3H12B, ZC3H12D, ZC3H6, ZFAND1, ZFP14, ZFP90, ZFX, ZIM2, ZKSCAN1, ZKSCAN3, ZKSCAN8, ZMYM1, ZNF135, ZNF140, ZNF2, ZNF236, ZNF248, ZNF25, ZNF250, ZNF268, ZNF286A, ZNF292, ZNF3, ZNF300, ZNF302, ZNF320, ZNF334, ZNF382, ZNF397, ZNF407, ZNF417, ZNF445, ZNF462, ZNF471, ZNF512B, ZNF514, ZNF519, ZNF527, ZNF532, ZNF543, ZNF549, ZNF561, ZNF568, ZNF594, ZNF605, ZNF606, ZNF614, ZNF629, ZNF664, ZNF681, ZNF711, ZNF736, ZNF764, ZNF772, ZNF782, ZNF793, ZNF827, ZNF831, ZSCAN23
Column: ccr-22-3396_supplementary_table_s12_suppts12.xlsx-Supplementary_Table_S12-Unnamed_2
Caption: Supplementary Table S12. MREs between mRNAs and miRNAs in the survival-related ceRNA network  Click here for additional data file

Genes (333): ABI3, ACP2, ACRBP, ADA2, ADAP1, ADAP2, AIF1, ALOX5, AOAH, AP1B1, APOBEC3H, ARHGAP30, ARHGAP4, ARHGAP45, ARHGAP9, ARHGDIB, ARL11, ARRB2, B2M, BATF, BIN2, BTK, C16orf54, C1QA, C1QB, C1QC, C1orf162, C3AR1, CABP4, CALHM6, CASP1, CASP4, CASP5, CASS4, CCL3, CCL5, CCL8, CCR1, CCR5, CD14, CD163, CD180, CD2, CD200R1, CD247, CD27, CD300A, CD300C, CD300LF, CD33, CD37, CD38, CD3D, CD3E, CD3G, CD4, CD48, CD5, CD52, CD53, CD6, CD72, CD74, CD86, CD96, CEACAM21, CIROZ, CLEC10A, CLEC4D, CLEC7A, CNDP2, CORO1A, CORO7, COTL1, CPVL, CR1, CSF1, CSF1R, CSF2RA, CSF2RB, CTSB, CTSC, CTSS, CTSW, CTSZ, CXCL16, CXCR3, CXCR6, CYBA, CYBB, CYTH4, DEF6, DENND1C, DENND2D, DOCK2, DOK2, DOK3, DPEP2, DRAM2, EBI3, EVI2B, FAM78A, FCER1G, FCGR1A, FCGR2A, FCGR3A, FCN1, FERMT3, FGD2, FGD3, FGR, FMNL1, FOLR2, FPR1, FPR2, FPR3, FUCA1, FYB1, GCA, GGTA1, GIMAP1, GIMAP2, GIMAP4, GIMAP6, GIMAP7, GIMAP8, GMFG, GMIP, GNA15, GNAI2, GPR132, GPR65, GPR84, GPSM3, GRK3, GZMA, GZMH, GZMM, HAVCR2, HCK, HCLS1, HCST, HK3, HLA-A, HLA-B, HLA-C, HLA-DMA, HLA-DMB, HLA-DOA, HLA-DPA1, HLA-DPB1, HLA-DQA1, HLA-DQB1, HLA-DRA, HLA-DRB1, HLA-E, HLA-F, IGSF6, IKBKE, IKZF1, IL10RA, IL12RB1, IL12RB2, IL16, IL18, IL27, IL2RG, IL32, INPP5D, IRF5, IRF8, ITGAL, ITGAM, ITGB2, JAK3, JAML, KCNJ5, KCNQ1, KLHL6, KLRB1, KMO, LAIR1, LAP3, LAPTM5, LCK, LCP1, LCP2, LGALS9, LILRA6, LILRB1, LILRB2, LILRB3, LILRB4, LRRC25, LST1, LY86, LYL1, LYN, MAP4K1, MFNG, MFSD1, MGAT4A, MILR1, MLKL, MPEG1, MRC1, MS4A4A, MS4A6A, MS4A7, MYO1F, MYO1G, MYO7A, NAGK, NCF1, NCF2, NCF4, NCKAP1L, NECAP2, NFAM1, NINJ1, NKG7, NLRC4, NLRP3, NPL, NRROS, P2RY13, P2RY6, PARVG, PIK3AP1, PIK3R5, PILRA, PLA2G15, PLB1, PLEK, PLEKHO2, PRF1, PSMB10, PTAFR, PTCRA, PTPN6, PTPN7, PTPRC, PTPRJ, PYHIN1, RAB20, RASAL3, RASGRP4, RASSF4, RASSF5, RBM47, RENBP, RGS19, RHBDF2, RHOG, RIPK3, RNASE6, S1PR4, SAMSN1, SASH3, SCAMP2, SCIMP, SELPLG, SEMA4A, SERPINA1, SERPINB1, SH2D2A, SIGLEC1, SIGLEC10, SIGLEC14, SIGLEC7, SIGLEC9, SIRPB2, SIRPG, SIT1, SKAP1, SLA, SLA2, SLAMF6, SLAMF8, SLC43A2, SLC7A7, SLCO2B1, SMAP2, SNAI3, SNX11, SNX20, SOWAHD, SPATC1, SPI1, SPN, SRGN, STAB1, STAT4, STXBP2, SYK, SYNGR2, TAPBP, TBC1D10C, TBXAS1, TFEC, THEMIS, THEMIS2, TIGIT, TIPE2, TLR2, TLR7, TLR8, TMC6, TMC8, TMEM106A, TMEM150B, TMEM273, TMEM86A, TMPRSS13, TNFRSF1B, TNFSF13, TNFSF13B, TNFSF8, TRPM2, TSPAN33, TYMP, TYROBP, UBASH3A, UCP2, UNC13D, UNC93B1, VAMP5, VAMP8, VAV1, VNN2, VSIG4, WAS, WDFY4
Column: ccr-22-3396_supplementary_table_s5_suppts5.xlsx-Supplementary_Table_S5-Supplementary_Table_S5_DE_genes_in_C2_High_compared_with_C3_Moderate
Caption: Supplementary Table S5. DE genes in C2 (High) compared with C3 (Moderate)  Click here for additional data file

Genes (10): AGO2, CASP1, CCR2, CD247, CD27, CD69, CD86, CSF2RB, CXCL10, IKZF1
Column: ccr-22-3396_supplementary_table_s2_suppts2.xlsx-Supplementary_Table_S2-Supplementary_Table_S2_PCR_primers_of_the_10_genes_in_the_subnetwork_for_mouse_model
Caption: Supplementary Table S2. PCR primers of the 10 genes in the subnetwork for mouse model  Click here for additional data file

Genes (30): AGO2, ARID2, BPTF, CASP1, CCR2, CD247, CD27, CD28, CD4, CD69, CD86, CSF1, CSF2RB, CXCL10, CXCR4, DNMT3A, FCGR3A, IKZF1, IL15, IRF8, ITGAX, KMT2A, KMT2C, RUNX1, SIN3A, SIN3B, SMAD4, TLR4, TNFRSF1B, TNFSF13B
Column: ccr-22-3396_supplementary_table_s14_suppts14.xlsx-Supplementary_Table_S14-Supplementary_Table_S14_Top_30_hub_genes_in_the_PPI_network
Caption: Supplementary Table S14. Top 30 hub genes in the PPI network  Click here for additional data file

Paper: PMC10543973 (part 2 of 2)
